Gene lists read by software from the paper's tables and supplementary files (Rummagene). Names were converted to human gene symbols, whatever the organism studied; row order is not kept.

Genes (7): TRAF6, IL6, XIAP, CFLAR, GAPDH, CCL4, IL10
Column: 6673828.f1.docx-1-Gene_Name
Caption: Supplemental Methods. Figure S1: the flow chart describing enrollment, screening, grouping, and follow-up results of the prospective cohort study. Figure S2: base peak chromatogram of the FZQX prescription in positive mode (a) and negative mode (b). Figure S3: MDSC induction and characterization by flow cytometry and RT-qPCR. (a) The cell morphological changes during the induction of BM-MDSCs were visualized under a light microscope (magnification, ×400); (b) the expression levels of BM-MDSCs before and after induction detected by flow cytometry; (c) the mRNA expression levels of key immunosuppressive factors of MDSCs before and after induction; (d) the mRNA expression levels of MDSCs related cytokines before and after induction. Figure S4: the establishment procedure of conditioned medium. Figure S5: cell viability was detected by CCK-8 assay, and IC50 values were calculated using nonlinear regression. Table S1: information of 71 compounds identified from the FZQX prescription by UPLC/QTOF MS. TableS2: list of primer sequences used in RT-qPCR. TableS3: list of primary antibodies used in Western blot, immunofluorescence, and immunohistochemistry  Click here for additional data file

Genes (9): PTGER2, MMP9, CD274, KDR, PTGS2, GAPDH, STAT3, PCNA, BCL2
Column: 6673828.f1.docx-2-Antigen

Paper: PMC8133853
